Source: Rummagene, which extracts columns of genes from supplementary tables. Genes are given as human symbols even where the study used another organism, and not in the table's order.

Genes (5): ARG1, CXCL8, ERBB2, MMP9, PTGS2
Column: ECAM2022-3333878.nxml--Target_name
Caption: key targets are shown visually in Figure 9. The docking scores are shown in **Table 3**  Molecular docking score (kcal/mol)QuercetinARG1PTGS2MMP9CXCL8ERBB2

Paper: PMC9525756
